Paper: PMC7498599 (part 22 of 24)
Source: Rummagene, which extracts columns of genes from supplementary tables. Genes are given as human symbols even where the study used another organism, and not in the table's order.

Column: 41467_2020_18508_MOESM11_ESM.xlsx-ICM_JUN-Unnamed_1
Caption: they translocate into the nucleus at the early 1-cell stage in mice39 and the 4-to-**8**  Supplementary Data 8
Genes (1945): AAMP, AASDH, ABCB11, ABCB6, ABCB8, ABCC5, ABCF2, ABCG2, ABHD11, ABHD16A, ABHD17B, ABHD18, ABHD4, ABITRAM, ABT1, ACACA, ACAD9, ACBD4, ACD, ACER2, ACKR2, ACOT12, ACOT7, ACOX2, ACP2, ACP3, ACTA2, ACTRT3, ACVRL1, ADA, ADAM8, ADAMTS12, ADAMTS19, ADAMTS2, ADAMTS3, ADAP2, ADAT1, ADCY7, ADGRA2, ADGRD1, ADGRE5, ADO, ADRA1B, ADTRP, AEBP2, AFF4, AFG3L2, AGO2, AGTR1, AHCYL2, AHNAK, AIF1, AIMP1, AK3, AKAP12, AKT1S1, AKT2, AKT3, ALDOB, ALKBH5, ALS2, ALX1, AMD1, AMDHD2, AMER2, AMN, ANGPT1, ANKRA2, ANKRD1, ANKRD13B, ANKRD13C, ANKRD33, ANKRD44, ANKS1A, ANO10, ANO4, ANXA2, ANXA3, ANXA4, ANXA6, AOAH, AP1AR, AP1S1, AP1S3, AP2B1, AP5B1, APBB3, APC2, APEX1, API5, APOBEC1, APOL3, APOLD1, APP, APPBP2, APTX, ARAP1, ARAP2, ARFGAP2, ARFGEF3, ARGLU1, ARHGAP22, ARHGAP24, ARHGAP28, ARHGEF3, ARHGEF38, ARHGEF4, ARHGEF40, ARHGEF7, ARHGEF9, ARIH1, ARIH2, ARL14EP, ARL14EPL, ARL4D, ARL5B, ARPC5L, ARRB2, ARRDC4, ARSL, ASAH1, ASNS, ATAD3A, ATF1, ATF3, ATF6, ATF7IP2, ATG16L1, ATG2B, ATG4B, ATG4D, ATG5, ATG7, ATG9B, ATIC, ATOX1, ATP13A1, ATP13A3, ATP1B2, ATP2C2, ATP5F1D, ATP5IF1, ATP5MC1, ATP5ME, ATP5MF, ATP5PO, ATP6V0A1, ATP6V0B, ATP6V1C2, ATP6V1E2, ATP9B, ATRIP, ATXN1L, ATXN7, AXDND1, B3GAT3, BACH1, BAIAP2L1, BANF2, BAP1, BARX1, BAZ1A, BBS2, BCAR3, BCAS2, BCCIP, BCHE, BCL2L11, BCL3, BCL7A, BDKRB2, BECN1, BEND5, BEND6, BEST1, BEX5, BHLHE40, BHLHE41, BIRC2, BLCAP, BLMH, BLOC1S2, BMP2K, BNC2, BOC, BPNT1, BRAF, BRD10, BRD2, BRMS1, BSCL2, BSDC1, BTBD10, BTBD19, BTBD8, BTG1, BTRC, BUB1B, C1GALT1, C1QL2, CA14, CA2, CACNA2D3, CACNB3, CALCB, CALHM3, CALM2, CAMSAP1, CAPN11, CAPN2, CARD10, CARD14, CASP2, CAVIN3, CBLB, CCDC13, CCDC146, CCDC15, CCDC150, CCDC157, CCDC167, CCDC198, CCDC27, CCDC28A, CCDC3, CCIN, CCNA2, CCNE2, CCNJL, CCT3, CCT4, CCT6B, CD151, CD55, CD63, CD99L2, CDADC1, CDC23, CDC42EP4, CDH8, CDK11B, CDK13, CDK15, CDK5, CDKN1A, CDNF, CDPF1, CDR2L, CEACAM1, CENPK, CENPN, CENPW, CEP120, CEP44, CEP55, CEP78, CFAP45, CFAP54, CFTR, CGN, CHAC1, CHAF1A, CHCHD2, CHMP4B, CHMP7, CHP1, CHP2, CHPF, CHRNA9, CHSY3, CIBAR1, CIDEB, CILP2, CIMIP2B, CIP2A, CIPC, CISH, CLASP2, CLBA1, CLDN4, CLIC4, CLK4, CLMP, CLN5, CLPB, CLTB, CLTC, CMC2, CMIP, CMKLR2, CMSS1, CMTR1, CNDP1, CNNM4, CNOT1, CNOT6, CNOT7, CNOT8, CNOT9, CNTROB, COMMD4, COMMD6, COPS8, COQ10B, COQ2, COQ7, COX14, COX17, COX18, COX8A, CPA6, CPEB2, CPNE1, CPPED1, CPQ, CR2, CRABP2, CRB3, CREB1, CREB5, CREBBP, CREBZF, CRIPTO, CRISP2, CRKL, CRLF3, CRY2, CRYBA1, CSAD, CSNK1D, CSNK1E, CSNK1G2, CSTF2T, CSTF3, CTBP2, CTBS, CTNNBIP1, CTNND1, CTTNBP2NL, CTXN2, CUL1, CUX2, CXADR, CXCL14, CXCL16, CXCR3, CYB5D2, CYB5R4, CYCS, CYP24A1, CYP4B1, CYRIA, CYS1, DAAM1, DAP, DBF4B, DCAF1, DCAF11, DCP1A, DCP1B, DCPH1, DCTN3, DDC, DDIAS, DDX10, DDX19A, DDX28, DDX49, DDX51, DDX59, DEF8, DEGS2, DENND2C, DENND3, DENND5A, DENND6A, DEPDC5, DES, DHDDS, DHRS11, DHRS12, DHRS4, DHX40, DHX9, DIMT1, DISP1, DKKL1, DLC1, DLEU7, DLG2, DLX6, DMKN, DNAH7, DNAI1, DNAJB1, DNAJB12, DNAJB2, DNAJB5, DNAJB6, DNAJB9, DNAJC1, DNAJC13, DNAJC15, DNAJC6, DNMT1, DNMT3B, DNTTIP1, DOCK3, DOCK7, DPEP3, DPP3, DPP6, DPPA2, DPYSL5, DRC3, DSCAML1, DSG2, DSG3, DTX3L, DUS2, DUSP1, DUSP10, DUSP11, DUSP16, DYNC1LI2, DYNLRB1, DYNLT4, DYRK3, DYTN, E2F3, EBF1, EBF4, EBP, ECH1, ECI2, ECT2, EDEM1, EDN1, EDN3, EEA1, EEF1AKMT3, EEF2, EFCAB14, EFCAB5, EFCAB6, EFL1, EFNA1, EHF, EHMT1, EID2, EIF2B1, EIF3E, EIF3J, EIF4A3, EIF4E, EIF4EBP2, EIF6, EIPR1, ELMO1, ELOVL5, ELOVL7, ELP1, ELP2, EMC10, EMC3, EMC7, EMG1, EMILIN1, EML3, EMSY, ENAH, ENDOG, ENKUR, ENO2, ENO3, ENOSF1, ENPP5, ENSA, ENTPD4, ENTREP2, EPAS1, EPC1, EPN1, EPOP, EPRS1, ERC1, ERC2, ERCC5, ERCC6, EREG, ERF, ERICH1, ERICH5, ESS2, ESYT1, ESYT2, ESYT3, ETS1, EVA1C, EVC, EVI5, EXO1, EXO5, EXOG, EXOSC3, EXOSC7, EXT1, EZR, F2RL1, FABP3, FADS6, FAM131A, FAM13B, FAM167A, FAM170A, FAM185A, FAM193A, FAM216B, FAM221A, FAM229A, FAM234A, FAM241B, FAM53C, FANCA, FANCD2, FAS, FASTKD5, FAT1, FAU, FAXC, FBL, FBN2, FBXO22, FBXO30, FBXO34, FBXO45, FBXO8, FBXW9, FCHSD1, FDXACB1, FDXR, FERMT3, FGF12, FGF22, FGF4, FHIP1A, FHIP1B, FIBIN, FIG4, FKBP10, FKBP11, FKBP15, FKBPL, FLI1, FLII, FMC1, FMN1, FN1, FN3KRP, FNBP4, FNDC11, FNIP1, FOSL1, FOXA1, FOXD3, FOXN3, FOXO3, FRAT1, FRAT2, FRG1, FRK, FRMPD2, FRRS1, FSCN1, FSD1L, FSTL5, FTMT, FXR1, FXYD5, FYTTD1, FZR1, G3BP1, G3BP2, GABARAPL1, GABPB1, GABRA4, GALNT2, GAMT, GAN, GARIN5A, GATAD2A, GBA1, GBE1, GCFC2, GCK, GCLM, GCNT1, GCNT2, GDAP2, GEMIN6, GFPT2, GFRA1, GGTA1, GIT1, GIT2, GJA4, GJB2, GJB3, GK, GLA, GLB1L, GLE1, GLUD1, GLYCTK, GNA13, GNA15, GNB4, GNG4, GNL2, GNPDA1, GNPNAT1, GNRHR, GOLGA3, GOLGA7B, GON4L, GORASP1, GOT1, GOT2, GPA33, GPAM, GPATCH2L, GPR137B, GPR153, GPR157, GPR158, GPR3, GPR39, GPR6, GPX1, GRHL2, GRHL3, GRHPR, GRP, GRPEL2, GSK3A, GSKIP, GSPT1, GSTCD, GSTM1, GSTO2, GTF2E2, GTF2H1, GTF2H2, GTF2H3, GTPBP10, GTPBP2, GTSF1L, GUK1, H1-4, H2BC15, H2BC5, HADH, HADHA, HADHB, HAUS2, HAUS4, HAUS5, HCFC1, HCK, HCRTR1, HCST, HDAC7, HECA, HERPUD1, HERPUD2, HEY2, HGD, HIC1, HIF1AN, HINT3, HIPK1, HIPK2, HIRIP3, HK1, HLF, HMMR, HMOX2, HMX3, HNRNPC, HNRNPH2, HNRNPR, HOMER1, HOOK2, HOXB9, HOXC10, HOXD11, HPGD, HRG, HS3ST3A1, HSD11B1L, HSD3B7, HSF2BP, HSP90AA1, HSP90AB1, HSPA5, HSPB1, HSPBAP1, HTR6, HYPK, IARS2, ICE2, ID1, IFIT2, IFIT5, IFNL3, IFRD1, IFT43, IFT70A, IGF2R, IGFALS, IGSF9B, IKBKE, IL12A, IL1A, IL31RA, IL4, IL6, IL6R, ILRUN, INA, ING1, ING3, INO80E, INPP1, INPP4A, INSM2, INSYN2A, INTS12, IPCEF1, IPO5, IPPK, IQANK1, IQCC, IQGAP1, IRAK1, IRF2BP2, IRS2, ISCA1, ISG20, ISG20L2, IST1, ITGB8, ITPRIP, ITPRIPL1, JAGN1, JUN, JUND, KAT2B, KAT5, KAT6A, KAT7, KATNIP, KBTBD4, KCNA5, KCNK1, KCNK5, KCTD20, KCTD8, KEAP1, KIAA0408, KIAA0513, KIAA1143, KIAA1217, KIAA1671, KIF11, KIF12, KIF13B, KIF15, KIF7, KIF9, KIFC3, KL, KLC1, KLC4, KLF13, KLF4, KLF6, KLHL12, KLHL15, KLHL18, KLHL20, KLHL27, KLHL3, KLHL32, KLHL7, KNL1, KNSTRN, KRI1, KRT5, KRT80, KYNU, LAMB1, LAMC1, LAMC2, LAMTOR1, LAMTOR2, LAMTOR5, LARS1, LASP1, LEMD2, LENG1, LENG8, LEPROTL1, LETM2, LGALS3BP, LGALS9, LGI2, LHX2, LHX8, LIAS, LIMA1, LIN28A, LIPA, LITAF, LLPH, LMBR1L, LMBRD1, LMO4, LMO7, LMTK2, LMTK3, LNX2, LOXL4, LPAR1, LPAR2, LPIN2, LPO, LPP, LRCH2, LRRC10, LRRC14, LRRC4, LRRC51, LRRC57, LRRC58, LRRC8A, LRRC8E, LSM12, LSM14A, LUC7L, LUZP1, LVRN, LXN, LY6G6F, LYAR, LYPD3, LYSET, LYSMD3, LZTS3, MAD2L1, MADD, MAFF, MAFG, MAGEF1, MAGEL2, MAGOHB, MAGT1, MAP1B, MAP1S, MAP3K6, MAP3K7, MAP4K3, MAP4K5, MAP9, MAPK13, MAPK15, MAPKAPK5, MAPRE2, MAPT, MARCHF11, MARCHF6, MARCHF7, MARK1, MARK3, MARVELD2, MARVELD3, MASTL, MAU2, MBIP, MCAT, MCCD1, MCM10, MCM2, MCOLN1, MDFI, ME1, MECR, MED27, MEDAG, MEFV, MELTF, MEPCE, MET, METTL1, METTL21A, METTL21C, METTL25B, METTL5, METTL6, MFF, MFHAS1, MFN2, MFSD11, MGAT4D, MGME1, MIB2, MICALL1, MICOS13, MIEF2, MIF, MIMS1, MIMS2, MIS18BP1, MLF2, MMP11, MMP13, MMP7, MNT, MOB2, MOCOS, MORC2, MORN3, MOV10, MPHOSPH8, MPP7, MROH7, MRPL19, MRPL2, MRPL49, MRPL55, MRPS17, MRRF, MRTFB, MSI2, MSLN, MSMO1, MT4, MTFR2, MTMR11, MTMR6, MTR, MTRES1, MUC20, MYBPC2, MYH10, MYL6, MYL6B, MYL9, MYNN, MYO10, MYO1C, MYO1D, MYOCD, MYOF, MYZAP, MZT2B, N4BP2L1, NAA40, NABP1, NAGA, NALF1, NAP1L4, NAPEPLD, NAPG, NARS1, NARS2, NBAS, NCAPD3, NCKAP5, NCOA2, NCS1, NDRG1, NDST1, NDST4, NDUFA7, NDUFB8, NDUFS3, NDUFS7, NECAP2, NECTIN1, NEDD1, NEDD4L, NEDD9, NEGR1, NELFA, NELFB, NET1, NFE2L2, NFKB2, NFKBID, NFKBIE, NFU1, NFYC, NGEF, NGF, NHLRC2, NHSL1, NIM1K, NIPSNAP3A, NKAIN1, NLRP8, NME6, NOAZFP, NOB1, NOC3L, NOC4L, NOP2, NOP58, NPC1, NPHP1, NPHS1, NPPA, NPPC, NPTX1, NPY, NQO1, NR4A3, NRBF2, NRDC, NREP, NRIP3, NRROS, NUBP1, NUDCD2, NUP107, NUP133, NUP153, NUP160, NUP210L, NUP88, NUP98, NUPR2, NXT2, OAZ2, OCIAD1, OCIAD2, OCRL, ODC1, ODF2L, OGDH, OR1L3, OR52W1, ORC5, ORMDL3, OSBPL6, OSER1, OSGEP, OSGIN1, OSMR, OXSR1, P2RX4, P3H4, P4HA2, PACRGL, PACSIN2, PADI2, PADI4, PAICS, PAIP1, PAK1, PAK1IP1, PAK2, PAK6, PALM2AKAP2, PAM, PANK3, PAPOLA, PAQR3, PARD6A, PARK7, PARP1, PARP2, PARP8, PATL1, PATL2, PAXIP1, PCBD1, PCBP3, PCBP4, PCDH1, PCDH10, PCGF1, PCGF5, PCIF1, PCNP, PCSK1, PCYOX1, PCYT2, PDE12, PDE1B, PDE4A, PDE4DIP, PDE7B, PDGFD, PDGFRL, PDK3, PDLIM2, PDP1, PDZD8, PECAM1, PEF1, PELI2, PELO, PET100, PEX5, PFAS, PFDN4, PFKL, PFN1, PFN3, PGAM5, PGAP2, PGAP4, PGLS, PGS1, PHC3, PHF19, PHF20, PHF7, PHTF1, PHYHD1, PI4K2B, PID1, PIGA, PIGZ, PIK3R2, PIM2, PINLYP, PINX1, PIP4K2A, PIP5K1C, PIR, PITX1, PKDCC, PKHD1L1, PKIA, PKP3, PLAAT3, PLCD3, PLCE1, PLCG1, PLEC, PLEKHA2, PLEKHA7, PLEKHG2, PLEKHH1, PLEKHH2, PLEKHH3, PLEKHM2, PLOD2, PLPP7, PLRG1, PLSCR2, PLXNB2, PLXNC1, PMVK, PNISR, PNKD, PNMA1, PNPLA4, POGK, POGLUT3, POGZ, POLQ, POLR1D, POLR1F, POLR1H, POLR2I, POLRMT, POMGNT1, POR, POU6F1, PPAN, PPARGC1A, PPFIA3, PPFIBP1, PPFIBP2, PPM1A, PPM1D, PPP1CA, PPP1R15A, PPP1R15B, PPP1R36, PPP1R37, PPP1R3D, PPP1R9B, PPP2CA, PPP2R3A, PPP2R5B, PPP2R5C, PPP4C, PPP4R3A, PPT2, PPWD1, PQBP1, PRCP, PRDX1, PRICKLE1, PRKAR2A, PRKCQ, PRKCZ, PRLR, PRMT1, PROCR, PRP4K, PRPF31, PRPF38B, PRPSAP1, PRR5, PRR7, PRRC2C, PRRT1, PRSS22, PSKH1, PSMA4, PSMB2, PSMB9, PSMC1, PSMD7, PSME3, PSME4, PSTK, PTDSS1, PTGES3, PTGR2, PTPN12, PTPN2, PTPRJ, PTPRK, PTPRM, PTPRN, PTPRS, PUM2, PUM3, PURB, PWP1, QKI, QPCT, QSER1, QTRT1, R3HCC1, RAB11B, RAB11FIP2, RAB15, RAB1A, RAB2A, RAB2B, RAB30, RAB39B, RAB3GAP2, RAB3IP, RAB5IF, RABEP1, RABL2B, RAC1, RAD18, RAD50, RAD51AP1, RALA, RALB, RALGAPA1, RALGAPA2, RANBP17, RANBP2, RANBP6, RAPGEF3, RAPGEF5, RARB, RASSF4, RASSF5, RASSF7, RAVER1, RBBP7, RBFA, RBM12, RBM18, RBM4, RBM42, RBM4B, RBM7, RBPJ, RC3H1, RCAN1, RCAN2, RCC1, RCN1, RCSD1, RECQL4, REEP3, RELA, RELB, REM2, REPS1, RESP18, RETREG1, REXO5, RFC2, RGS17, RHBDD1, RHOA, RHOF, RHOQ, RHPN2, RIC8B, RIMBP2, RINT1, RIOX2, RIPK4, RIPOR2, RLF, RMDN2, RMDN3, RMND1, RMP64, RNASEH1, RNF138, RNF139, RNF144A, RNF146, RNF157, RNF166, RNF187, RNF20, RNF227, RNF7, RNFT2, RNGTT, RNMT, RNPS1, ROCK2, RORA, RPAIN, RPE, RPL13A, RPL14, RPL21, RPL24, RPL27A, RPL9, RPLP2, RPP14, RPP30, RPS18, RPS21, RPS28, RPS29, RPS6KA6, RPS9, RPSA, RPTOR, RRAGC, RRAS2, RREB1, RRM1, RRP1, RRP15, RRP1B, RSKR, RTCB, RTL6, RTN3, RTN4, RUBCN, RUNDC3A, RWDD1, RYR1, S100A12, S100A2, S100B, S1PR1, SACK1G, SACK1H, SACM1L, SAFB2, SAG, SAMD4B, SAP18, SAR1B, SARAF, SASH1, SATB2, SAXO1, SAXO2, SAYSD1, SCG2, SCGB1C1, SCO2, SCRN1, SCRT1, SCYL3, SDC4, SDE2, SDF2, SEC23B, SEL1L3, SELENOT, SEM1, SEMA3D, SEMA4C, SEMA5A, SENP2, SENP7, SEPHS1, SEPTIN7, SERINC2, SERINC4, SERTAD1, SERTAD3, SERTM2, SETD5, SETD7, SF3B4, SGMS2, SH2B1, SH2B3, SH2D3C, SH3BGRL3, SH3BP2, SH3GL1, SH3KBP1, SH3RF2, SHC1, SHC2, SHC3, SHISAL1, SHKBP1, SHLD2, SHTN1, SIAE, SIAH1, SIK3, SIL1, SINHCAF, SIRT4, SKIC8, SKP1, SLAIN2, SLC10A3, SLC12A8, SLC17A5, SLC1A2, SLC1A3, SLC25A21, SLC25A33, SLC25A36, SLC25A39, SLC25A53, SLC26A1, SLC27A5, SLC29A3, SLC2A11, SLC30A5, SLC31A1, SLC35A4, SLC35B1, SLC35E2B, SLC35F5, SLC37A4, SLC39A13, SLC39A6, SLC3A2, SLC41A2, SLC43A1, SLC44A4, SLC49A4, SLC4A2, SLC50A1, SLC5A7, SLC6A6, SLC6A8, SLC7A11, SLC7A4, SLC7A9, SLC9A9, SLCO4A1, SLCO6A1, SMAD1, SMARCA2, SMDT1, SMG6, SMIM20, SMIM7, SMIM8, SMNDC1, SMPD4, SMYD2, SNAP25, SNAPC5, SNCAIP, SNPH, SNRNP40, SNRPG, SNTB2, SNX10, SNX3, SNX30, SNX31, SNX5, SOAT2, SOCS4, SOCS5, SORBS2, SOS2, SOST, SOWAHB, SOX18, SOX4, SOX6, SP6, SPA17, SPACA1, SPAG9, SPARC, SPARCL1, SPATA18, SPATA2, SPATA24, SPATA6, SPATS2L, SPECC1L, SPG11, SPG7, SPIC, SPINT2, SPNS1, SPOP, SPRED2, SPRYD7, SPTBN1, SPTBN4, SPTLC1, SRA1, SREBF2, SRI, SRMS, SRPK2, SRPX, SRPX2, SRRM5, SRSF11, SRSF2, SRSF6, SRSF7, SSNA1, SSTR1, SSU72, ST13, ST14, ST6GALNAC5, ST7, ST8SIA5, STAC, STAG2, STAMBPL1, STARD3NL, STIM1, STK10, STK16, STK24, STK38, STK38L, STK4, STK40, STMN4, STMND1, STOX2, STRAP, STRC, STX11, STX12, STX1A, STX4, SUB1, SUGP1, SUN2, SUN5, SUPT5H, SUPT6H, SUPV3L1, SUSD1, SUV39H2, SVOP, SYN1, SYNCRIP, SYNE3, SYNGR1, SYNJ1, SYNJ2, SYT11, SYT12, SYT14, SYT6, SZT2, TAC1, TACC2, TACSTD2, TAF10, TAF11, TAF1D, TAF4, TAF4B, TAGLN3, TAL1, TANC1, TANK, TAP1, TAPT1, TAS2R39, TAS2R60, TASP1, TAT, TBC1D10C, TBC1D15, TBC1D17, TBC1D2, TBC1D22B, TBC1D23, TBC1D32, TBC1D7, TBC1D8, TBC1D9, TBC1D9B, TBCB, TBCC, TBCE, TBCEL, TBCK, TBL1X, TCAF1, TCEAL8, TCF4, TCF7, TCF7L2, TCFL5, TCP11L1, TCTA, TDG, TEAD1, TEAD2, TECPR2, TERF2IP, TES, TEX14, TEX29, TFE3, TFG, TFIP11, TFPT, TGIF2, THAP11, THAP2, THAP4, THAP5, THOC1, THOC6, THRSP, THUMPD1, TIAM2, TICAM1, TIMM17B, TIMM22, TIMM50, TIMMDC1, TINAGL1, TIPARP, TIPE3, TIPRL, TJP2, TLCD3A, TLR10, TLX2, TLX3, TM9SF3, TMBIM4, TMCC1, TMED10, TMED4, TMEM102, TMEM106B, TMEM11, TMEM119, TMEM120B, TMEM147, TMEM167A, TMEM174, TMEM177, TMEM185B, TMEM187, TMEM192, TMEM196, TMEM198, TMEM200B, TMEM208, TMEM214, TMEM217, TMEM231, TMEM237, TMEM247, TMEM38A, TMEM39A, TMEM47, TMEM50A, TMEM62, TMEM63A, TMEM64, TMEM65, TMEM92, TMIGD3, TMPRSS9, TMSB4X, TMTC4, TNC, TNFAIP3, TNFAIP6, TNFAIP8, TNFRSF21, TNFSF13B, TNPO1, TNS1, TNS4, TOB1, TOE1, TOM1, TOM1L1, TOM1L2, TOMM20, TOMM40L, TOMT, TOPORS, TOX4, TPK1, TPST2, TRA2A, TRABD2B, TRAF1, TRAM2, TRAPPC1, TRIB1, TRIM17, TRIM28, TRIM34, TRIM52, TRIM66, TRIM67, TRMT10C, TRMT1L, TRMT44, TRMT6, TRPC1, TRPC4, TRPS1, TRUB1, TSACC, TSC22D1, TSC22D2, TSHR, TSPAN15, TSPAN2, TSPAN33, TSPEAR, TSPYL1, TSSC4, TSSK3, TSSK6, TTC39C, TTI2, TTLL5, TUBGCP2, TULP3, TUT7, TXK, TXN, TXNL1, TYRO3, UAP1, UBA1, UBA3, UBAC1, UBALD1, UBASH3B, UBB, UBE2B, UBE2D3, UBE2H, UBE2K, UBE2Q1, UBE2V2, UBE4A, UBE4B, UBLCP1, UBOX5, UBQLN1, UBQLNL, UBXN2A, UBXN4, UFM1, UGP2, UGT1A1, UMPS, UNC13C, UPP1, UPP2, UQCR10, UQCRFS1, URI1, URM1, UROS, USP19, USP2, USP21, USP36, USP37, USP38, USP40, USP48, USP8, UTP15, VAC14, VAMP4, VAPA, VMA21, VPS26B, VPS33A, VPS33B, VPS35L, VPS37A, VPS41, VPS52, VRK3, VSNL1, VTI1A, VTI1B, VWA1, VWA7, WASF2, WBP2, WDHD1, WDR1, WDR12, WDR33, WDR37, WDR4, WDR44, WDR45, WDR45B, WDR53, WDR59, WDR82, WDR89, WFDC3, WHRN, WIPF2, WIPI1, WNT11, WSB1, WWP2, XAB2, XPNPEP3, XPR1, XRCC1, XRCC2, XRCC4, YAP1, YARS1, YIF1B, YME1L1, YPEL3, YPEL5, YWHAH, YWHAQ, ZBTB11, ZBTB21, ZBTB24, ZBTB37, ZBTB43, ZBTB49, ZBTB5, ZBTB7A, ZC3H10, ZC3H12A, ZC3H12C, ZC3H18, ZCCHC17, ZCWPW1, ZDHHC3, ZDHHC6, ZDHHC9, ZEB1, ZFAND5, ZFC3H1, ZFR2, ZFX, ZHX3, ZKSCAN1, ZKSCAN8, ZMAT5, ZMIZ2, ZMYM2, ZMYM3, ZMYND10, ZMYND15, ZMYND8, ZNF165, ZNF18, ZNF19, ZNF200, ZNF227, ZNF280A, ZNF280B, ZNF304, ZNF341, ZNF362, ZNF367, ZNF385A, ZNF394, ZNF428, ZNF451, ZNF502, ZNF507, ZNF511, ZNF532, ZNF554, ZNF608, ZNF622, ZNF648, ZNF704, ZNF711, ZNF75D, ZNF814, ZNF830, ZP4, ZPR1, ZXDC, ZYX, ZZEF1
